Gene lists read by software from the paper's tables and supplementary files (Rummagene). Names were converted to human gene symbols, whatever the organism studied; row order is not kept.

Genes (7): GGT1 HLX HPGDS HTT LCN2 MECR RICTOR
Column: mmc1.docx-0-Genes

Paper: PMC12857288
